Source: Rummagene, which extracts columns of genes from supplementary tables. Genes are given as human symbols even where the study used another organism, and not in the table's order.

Genes (20): AKR1C3, S100A9, ARHGDIA, HPGDS, PTGS1, HPGD, PTGS2, SLCO2A1, POLR2A, ABCC4, PTGDS, PTGES, PTGIS, PTGES2, PLA2G4A, TLR2, CXCL8, AKR1B1, PTGES3, CBR1
Column: 1471-2393-14-241.pdf-4-Gene; 1471-2393-14-241.nxml--Gene
Caption: Both decidual cells and extravillous cytotrophoblasts showed staining for AKR1B1, PTGS2, HPGD, PTGES, SLCO2A1, AKR1C**3**  Immunolocalisation of PG pathway proteins in uterine cell populationsBasal plateEVTPTGS1PTGS2PTGESAKR1B1AKR1C3CBR1SLCO2A1HPGD

Genes (8): PTGS2, HPGD, AKR1C3, PTGS1, AKR1B1, PTGES, CBR1, SLCO2A1
Column: 1471-2393-14-241.pdf-5-Unnamed_0; 1471-2393-14-241.nxml--Protein

Paper: PMC4223419
